Paper: PMC11564594 (part 2 of 3)
Gene lists read by software from the paper's tables and supplementary files (Rummagene). Names were converted to human gene symbols, whatever the organism studied; row order is not kept.

Column: 18_2024_5484_MOESM5_ESM.xlsx-B_cell-Unnamed_0
Genes (655): ABCB9, ABTB2, ACKR3, ACTA2, ACTN1, ACY3, ADAMTS1, ADGRE2, ADIRF, ADM, AEBP1, AFAP1, AGR2, AGTRAP, AIF1, AK1, AK4, AKAP12, ALDH1A3, ALDH3A1, ALDH7A1, ALOX5AP, ANGEL1, ANGPTL2, ANGPTL4, ANPEP, ANTXR1, ANXA1, AP1S3, APLN, APOA4, APOC1, APOE, AQP9, ARC, ARMCX1, ARRDC4, ARX, ASPHD1, B3GNT5, BCAT1, BCHE, BDKRB1, BEX3, BGLAP, BGN, BMERB1, BMP1, BNIP3, BPIFB1, BRI3, C11orf96, C1QB, C1QTNF1, C1R, C1RL, C1S, C1orf21, C2, C3, C4B, C5AR1, CA12, CA9, CADM3, CALB2, CALD1, CAMK2N1, CAV1, CAV2, CAVIN1, CAVIN3, CBR3, CCDC68, CCDC74A, CCDC80, CCL2, CCL3L1, CCL4, CCN1, CCN2, CCN4, CCNE1, CD14, CD151, CD248, CD276, CD300E, CD4, CD40LG, CD68, CD9, CD93, CDC42EP1, CDCP1, CDH11, CDH2, CDHR2, CDHR5, CEACAM6, CEBPD, CFB, CFD, CFH, CFI, CFP, CHI3L1, CHRNA1, CIBAR1, CIMAP1C, CLDN1, CLEC11A, CLEC4E, CLEC5A, CLIP3, CLU, CMBL, CMPK2, CMTM3, CNN3, CNRIP1, CNTLN, COL12A1, COL1A1, COL1A2, COL3A1, COL4A1, COL5A1, COL5A2, COL6A1, COL6A2, COL6A3, COL8A1, COX7A1, COXFA4L2, COXFA4L3, CPE, CPXM1, CPZ, CR2, CRABP2, CREB3L1, CRIP2, CRISPLD2, CRYAB, CSF3R, CST3, CSTA, CTBP2, CTSL, CTSW, CTTNBP2NL, CXADR, CXCL12, CXCL2, CXCL3, CXCL8, CYBRD1, CYP1B1, CYP27A1, CYP2C18, DAB2, DCBLD2, DCN, DES, DHRS3, DHX37, DKK3, DLL4, DLX2, DMXL2, DOCK1, DOK5, DPEP1, DPP4, DPT, DPYSL2, DPYSL3, DSC2, DUSP26, ECM1, EEIG2, EFEMP1, EFEMP2, EGFL6, EGFL7, EGFR, EGLN3, EGR4, EHD2, EIF4EBP1, EIF4EBP3, EMILIN1, EMP1, EMP2, ENAH, ENG, ENO1, EPC2, EPHX1, EREG, ERRFI1, ESD, ETS2, EVA1B, F2R, F2RL1, FABP1, FAM20A, FAP, FBLIM1, FBLN1, FBN1, FCER1G, FCGR2A, FCGR3A, FCN1, FEZ1, FGF7, FGFR1, FHL2, FHL3, FIBIN, FKBP10, FKBP9, FLNB, FLT1, FMOD, FN1, FPR1, FPR2, FRMD6, FSCN1, FSTL1, FSTL3, FTH1, FXYD1, G0S2, GADD45G, GALNT18, GAPDH, GASK1B, GATA6, GCSAM, GFPT2, GGT5, GJA1, GLT8D2, GLUL, GNA15, GNAI1, GNAQ, GNG11, GNG12, GPC3, GPC6, GPNMB, GPR137B, GPR143, GPR25, GPRC5A, GPRC5D, GPX8, GSN, GSTM3, GSTO1, H1-0, H2AC12, H2AC17, H4C15, HAMP, HAND2, HCAR2, HCAR3, HCFC1R1, HDGFL3, HEBP1, HILPDA, HLA-DQA2, HMOX1, HNMT, HOXA5, HOXB2, HP, HSD11B1, HSPA2, HSPB2, HSPB7, HSPB8, HSPG2, HTRA1, ID4, IFI27, IFI30, IFI6, IFITM2, IFITM3, IFT22, IFTAP, IGF2BP2, IGFBP2, IGFBP3, IGFBP4, IGFBP5, IGFBP6, IGFBP7, IL18, IL1A, IL1B, IL1R1, IL1RAP, IL1RN, IL32, IL33, IL7R, INHBA, IRAK3, IRS1, ISL2, ISLR, ISYNA1, ITGA2, ITGA5, ITGAX, ITGB1, ITGB5, ITIH5, KANK2, KCNE4, KCTD11, KIFC3, KLRB1, KRT19, KRT20, KRT7, LAMA4, LAMB1, LAMB2, LAMP5, LARP6, LAYN, LCN2, LCN8, LCP2, LDB2, LDHA, LDOC1, LGALS1, LGALS3BP, LHFPL6, LILRB3, LIMA1, LIPF, LOC102724594, LOX, LOXL2, LPAR6, LPCAT2, LRMDA, LRP1, LST1, LTBR, LUM, LXN, MAF, MAFB, MALL, MAP3K20, MARCO, MCEMP1, MCHR1, MDFI, MEDAG, MEIS2, MEST, MFAP2, MFAP4, MGARP, MGP, MGST1, MGST2, MMP14, MMP19, MMP2, MMP23B, MMP7, MRC2, MRGPRF, MS4A4A, MSC, MSLN, MSRB3, MT1A, MT1E, MT1M, MT2A, MT3, MTCP1, MUC17, MUC2, MUC3A, MUC6, MX1, MXRA5, MXRA8, MYH10, MYL2, MYL9, MYOF, NAV1, NBL1, NCKAP1, NDN, NECTIN2, NFIB, NFIX, NIBAN2, NLRP3, NNMT, NPDC1, NPIPB11, NPTX2, NR2F1, NR2F2, NRCAM, NREP, NRIP3, NRP1, NRP2, NSG1, NUPR1, OBSL1, OGN, OLFML3, OLR1, OSMR, OSR1, P4HA2, P4HA3, PAQR6, PARVA, PATL2, PBX1, PCGF2, PCOLCE, PDGFC, PDGFRA, PDGFRL, PDLIM3, PDLIM4, PDPN, PDZK1IP1, PFKP, PFN2, PGA3, PGA5, PGAM2, PGC, PGRMC1, PHGR1, PHLDA3, PID1, PLAT, PLAUR, PLEKHA1, PLOD2, PLS3, PLXDC2, PLXND1, PMP22, PODNL1, PON2, PPFIBP1, PPIC, PRAP1, PRG4, PROCR, PROS1, PRSS23, PSCA, PSD3, PSTPIP2, PTCH2, PTGDS, PTGES, PTGIR, PTGIS, PTGR1, PTGS1, PTGS2, PTMS, PTPRN, PTX3, PXDN, PYGL, QSOX1, RAB13, RAB32, RAB34, RAI14, RAMP1, RAPH1, RARRES1, RARRES2, RASSF4, RBP1, RBPMS, RCAN1, REG3A, REG4, RERG, RHOC, RIN1, RND3, RNF130, RNF144B, RNF24, ROBO3, RRAS, RTL8B, RUNX1T1, S100A10, S100A11, S100A13, S100A14, S100A16, S100A4, S100A6, S100A8, S100A9, SBSN, SCCPDH, SCD, SCG2, SCG5, SCML4, SDC2, SDSL, SEC14L2, SELENOP, SERPINA1, SERPINB2, SERPINE1, SERPINE2, SERPINF1, SERPING1, SERPINH1, SETBP1, SEZ6L2, SH2D4A, SHISA4, SIK1, SLC11A1, SLC12A8, SLC16A4, SLC43A3, SLIT3, SLPI, SMARCA1, SMIM10, SMIM3, SMOC1, SMS, SNCG, SOD3, SOX4, SPARC, SPARCL1, SPHK1, SPINK1, SPINK2, SPINK4, SPOCK1, SPP1, SPRY1, ST3GAL6, STC1, STC2, STEAP1, STEAP2, STING1, STMN3, SULF1, SVIL, SYT1, TAGLN, TAX1BP3, TC2N, TCEA3, TCEAL2, TCEAL9, TCF19, TDO2, TENT5A, TEX14, TFF2, TFF3, TFPI, TFPI2, TGFB1I1, TGFBI, THBS1, THBS2, THY1, TIMP2, TIMP3, TJP1, TLR2, TM4SF1, TMEM176A, TMEM176B, TMEM200A, TMEM238, TMEM37, TMEM47, TMEM91, TMEM98, TNF, TNFAIP6, TNFRSF11B, TNFRSF12A, TNFRSF1A, TNFRSF21, TNFSF13B, TNNT1, TNS1, TOM1L1, TPBG, TPD52L1, TPM1, TPM2, TREM1, TRIM55, TSKU, TSPAN4, TSPAN6, TUBB, TUBB6, TUSC3, TWIST2, TYROBP, UACA, VCAM1, VCAN, VEGFA, VTN, VWF, WASF1, WDR86, WFDC3, WLS, YBX3, ZDHHC1, ZG16, ZNF503

Column: 18_2024_5484_MOESM5_ESM.xlsx-endothelial_cell-Unnamed_0
Genes (167): A1BG, ACE, ACKR1, ADM, ADM5, AEBP1, AGR2, ALDH1A1, ANGPTL4, AOC3, ATP5PO, BAALC, BGN, C1QTNF1, C1QTNF3, C1R, C1S, C3, CA12, CA9, CCDC80, CCL14, CCN1, CD109, CD320, CD36, CDA, CEBPD, CFB, CHPF, CLEC11A, CMIP, CNTNAP3B, COL1A1, COL1A2, COL3A1, COL5A1, COL5A2, COL6A1, COL6A2, COL6A3, COLEC11, CORT, CRABP2, CX3CL1, CXCL17, CYSTM1, DCN, DNAJA4, EDN1, ELOVL7, ENPP2, ERRFI1, ESM1, F3, FABP4, FABP5, FAM167B, FAP, FBLN1, FBN1, FBXO31, FLT1, GALNT1, GKN1, GPR4, GSTM3, HAPLN1, HBEGF, HILPDA, HLA-DRB5, HMCN2, HPCAL1, HSPA6, HSPB8, IDO1, ITGAV, JCHAIN, KIF9, LGALS3BP, LIPF, LNX1, LUM, LYVE1, MEST, MFAP2, MFAP4, MMP2, MSLN, MUC5AC, MUC6, MUCL3, MYH10, NBL1, NDUFA11, NDUFA7, NDUFB8, NEURL1B, NKX2-3, NNMT, NQO1, NTN4, NUPR1, OLFM1, P3H1, PCOLCE, PDE1C, PDE2A, PDGFD, PDGFRA, PDK4, PDPN, PGA3, PGC, PHGR1, PLIN2, PLLP, PLPP1, PLPP3, PLTP, PLVAP, PLXNB2, PMAIP1, POSTN, PPP3CA, PRCP, PRSS23, PSCA, PSMB9, PTGDS, PTGIS, RARRES1, RARRES2, RBP5, RGCC, RGS2, RGS5, RPL36A, RPS10, RXFP1, SELE, SELP, SERPINE1, SERPINE2, SH3TC1, SKA2, SLC14A1, SLPI, SPP1, SPRY1, STC1, TFF1, TFF2, TFPI, TGFBI, THBS1, THBS2, TIMP1, TNFRSF4, TPM2, TSHZ2, TSPYL2, VCAM1, VCAN, VKORC1, WARS1, ZFAND2A

Column: 18_2024_5484_MOESM5_ESM.xlsx-epithelial_cell-Unnamed_0
Genes (1114): A1BG, AADAC, ABCA1, ABCA8, ABCB1, ABCC3, ABCC5, ABCC6, ABI3BP, ABL2, ABLIM3, ACER2, ACKR3, ACOT11, ACTA2, ACVRL1, ADAM12, ADAM17, ADAM28, ADAMTS14, ADAMTS2, ADAMTS9, ADGRD1, ADGRE2, AEBP1, AFP, AGR2, AHI1, AHNAK, AHNAK2, AIDA, AIF1, AKAP12, AKR1B10, AKR1C1, AKR1C2, AKR1C3, ALDH1A1, ALDH1A2, ALDH1A3, ALDH1L1, ALDH3A1, ALOX5AP, ALPG, ALS2CL, AMN, ANGPTL1, ANGPTL2, ANGPTL4, ANKEF1, ANKRD36C, ANO7, ANO9, ANOS1, ANTXR1, ANTXR2, ANXA1, ANXA10, ANXA6, ANXA8, ANXA8L1, AP1G2, AP1S2, APBB1IP, APLN, APOA1, APOA2, APOC1, APOC3, APOE, AQP1, AQP9, ARHGAP22, ARHGDIB, ARHGEF16, ARHGEF17, ARHGEF25, ARHGEF28, ARHGEF5, ARID5B, ARL14, ARL3, ARL4D, ARMH4, ARRDC4, ARSI, ASL, ASS1, ATP2A3, ATP2C2, AUTS2, B4GALNT3, BAIAP2L1, BAIAP2L2, BCAS1, BCAT1, BCHE, BCL2A1, BDKRB1, BEX3, BEX4, BGN, BICC1, BICDL2, BMP1, BMP2, BMP4, BNC1, BNC2, BNIP3, BNIP3L, BOC, BPIFB1, C16orf89, C1QA, C1QB, C1QC, C1QTNF1, C1R, C1RL, C1S, C1orf116, C1orf159, C1orf162, C1orf198, C1orf210, C2, C3, C3AR1, C4A, C4B, C5AR1, C5orf46, C6orf132, C6orf141, C6orf58, C8G, C8orf88, CA12, CA2, CA8, CADM3, CADPS2, CALB2, CALD1, CALHM2, CALHM6, CALU, CAPN13, CAPN5, CAPN8, CAPN9, CASZ1, CAV1, CAV2, CAVIN1, CAVIN2, CAVIN3, CBLC, CBX1, CCDC57, CCDC68, CCDC74A, CCDC8, CCDC80, CCDC88B, CCL14, CCL2, CCL24, CCL3, CCL4, CCN1, CCN4, CD109, CD14, CD163, CD200, CD248, CD300A, CD300E, CD52, CD53, CD68, CDA, CDC42BPA, CDH11, CDH2, CDHR2, CDHR5, CDON, CEACAM1, CEACAM5, CEACAM6, CELF2, CEMIP, CEP170, CEP170B, CEP295, CERCAM, CFB, CFH, CFI, CHGB, CHI3L1, CHRNA7, CKAP4, CKLF, CLDN1, CLDN11, CLDN18, CLDN23, CLEC11A, CLEC2B, CLEC4E, CLEC5A, CLEC7A, CLIC4, CLIC5, CLIP3, CLIP4, CMTM3, CNIH1, CNKSR1, CNN2, CNN3, CNRIP1, COBL, COL12A1, COL18A1, COL1A1, COL1A2, COL3A1, COL4A1, COL4A2, COL5A1, COL5A2, COL6A1, COL6A2, COL6A3, COL8A1, COL9A2, COLEC12, COMTD1, COX7A1, COXFA4L2, CPA4, CPE, CPNE8, CPPED1, CPXM1, CPZ, CR1, CRABP2, CRACR2B, CREB5, CRISPLD1, CRYAB, CSDC2, CSF1R, CSKMT, CSRNP2, CST6, CTBS, CTHRC1, CTNNB1, CTSB, CTSF, CTSL, CXCL12, CXCL17, CXCL6, CYB5R3, CYBB, CYBRD1, CYP1B1, CYP2C18, CYP2C9, CYP2W1, CYP3A5, CYP4F12, DAB2, DCBLD2, DCDC2, DCN, DCP2, DDC, DDIT4, DDR1, DDR2, DES, DGAT1, DGKD, DGKH, DHRS2, DHX16, DNAH11, DNAJC12, DNM1, DNM2, DNMBP, DOCK10, DOCK4, DOK5, DPP3, DPYD, DPYS, DPYSL2, DPYSL3, DRC11, DSC3, DSE, DTNA, DTWD1, DUSP10, ECM1, EDIL3, EEIG1, EFEMP1, EFEMP2, EFNA1, EFNA3, EFNA4, EGFL6, EGLN1, EHD2, EHF, ELMO3, ELN, ELP3, EMILIN1, EMILIN2, EMP3, EMSY, ENG, ENO2, ENTPD6, EPB41L3, EPHA2, EPHX1, EPN3, EPS8L2, EPS8L3, ERBB3, ERG, ERLN, ERN2, ERO1A, ESRP1, ESRP2, EVA1A, EVPL, EXOC3L4, F2R, FAAH, FABP1, FABP4, FABP6, FAM3B, FAP, FAS, FAT1, FBLN1, FBLN2, FBN1, FBXO32, FCER1G, FCGR2A, FCGR2B, FCGR3A, FCN1, FER1L6, FERMT1, FERMT2, FEZ1, FFAR2, FGD4, FGF7, FGFR1, FGFR1OP2, FGR, FHL1, FHL3, FIBIN, FKBP10, FKBP7, FLNA, FLNB, FLNC, FLRT2, FLRT3, FLT1, FMN1, FN1, FNDC1, FOXA2, FOXA3, FOXQ1, FPR1, FSCN1, FSIP2, FSTL1, FSTL3, FTH1, FTL, FUNDC2, FUT2, FUT9, FXYD1, GABARAPL1, GABRE, GAK, GAL, GALE, GALNT18, GAPDH, GAS1, GAS7, GASK1B, GBE1, GBP2, GCNT1, GFPT2, GGACT, GGH, GGT5, GINM1, GIPC2, GJA1, GJB2, GKN1, GKN2, GLIPR1, GLT8D2, GNB4, GNG11, GOT1, GPC6, GPNMB, GPR137B, GPR153, GPR37L1, GPX8, GSTA1, GSTA2, GXYLT2, GYPC, H2AC11, H2AC12, H2AC14, H2AC16, H2AC17, H2AC8, H2BC15, H2BC18, H2BC3, H3C1, H3C10, H3C11, H3C12, H3C2, H3C3, H3C7, H4C1, H4C16, H4C2, H4C3, H4C4, HACD4, HAMP, HAND2, HAS1, HBB, HCFC1R1, HCK, HDHD3, HEG1, HELLS, HELZ2, HERC2, HES1, HEXIM1, HID1, HIKESHI, HILPDA, HIP1R, HLA-B, HLX, HMOX1, HNF4A, HOOK2, HOXA4, HOXA5, HOXA9, HOXB2, HOXC6, HP, HPGD, HS2ST1, HSD11B1, HSPB2, HSPB6, HSPB7, HSPB8, HTRA1, ID1, IFFO1, IFI16, IFITM2, IGF1, IGFBP3, IGFBP4, IGFBP5, IGFBP6, IGFBP7, IGFN1, IGSF9, IKBIP, IL10RB, IL19, IL1A, IL1B, IL1R1, IL1RAP, IL3RA, IL4I1, INHBA, ISLR, ISYNA1, ITGA11, ITGA5, ITGA6, ITGAM, ITGAX, ITGB1, ITGB2, ITGB4, ITGB6, ITIH5, ITPR3, JCAD, KATNAL1, KCNE2, KCNE4, KCNK5, KIF13B, KIF26B, KIFC2, KIRREL1, KITLG, KLF5, KLHL4, KLK8, KRT7, LAIR1, LAMA1, LAMA3, LAMA4, LAMB1, LAMB3, LAPTM4A, LAPTM5, LAYN, LCN2, LCP1, LCP2, LDB2, LDHA, LDHD, LDLR, LGALS1, LGALS2, LGR5, LHFPL6, LILRB3, LILRB4, LIMS2, LIPF, LIPH, LLGL2, LMCD1, LOC102724594, LOX, LOXL2, LPCAT1, LRATD1, LRBA, LRRC25, LSP1, LTBP2, LTF, LUM, LXN, LY96, LYPD6B, LYVE1, MAF, MAGEA3, MAP1B, MAPK10, MARCO, MARVELD1, MATK, MCC, MCHR1, MCRIP1, MCTP1, MCUB, ME1, MECOM, MED29, MEDAG, MEIS3, MEST, MFAP2, MFAP4, MFAP5, MFGE8, MGARP, MGAT1, MGP, MIA, MICALL2, MLLT11, MLPH, MMD, MMP14, MMP19, MMP2, MMP23B, MMP7, MN1, MPDZ, MPZL2, MRAS, MRC1, MRC2, MRGPRF, MROH1, MS4A6A, MS4A7, MSC, MSH5, MSLN, MSMB, MSR1, MSRB3, MST1R, MT2A, MT3, MTCP1, MTSS1, MUC12, MUC13, MUC2, MUC4, MUC5AC, MUC6, MUCL3, MXD1, MXI1, MXRA5, MXRA7, MXRA8, MYH10, MYH14, MYL9, MYLK, MYO15B, MYO5C, NAALADL1, NAP1L1, NAV1, NBEAL2, NBL1, NCF2, NCK1, NCKAP1L, NDN, NEDD4L, NEK7, NID2, NINJ1, NKX6-2, NLGN2, NLRP3, NNMT, NOTCH2, NOXA1, NPC2, NPL, NQO2, NR0B2, NR2F1, NREP, NRN1, NRP1, NRP2, NSUN6, NTAN1, NTHL1, NUAK1, NUPR1, OASL, ODF2L, OGN, OLFM1, OLFML2B, OLFML3, OLR1, OPN3, ORAI3, OSBPL7, OSBPL8, OSR1, P2RX7, P3H1, P4HA1, P4HA2, P4HA3, PAK1, PALM, PALMD, PAPPA, PATJ, PCOLCE, PCOLCE2, PCSK1N, PDE1A, PDE4DIP, PDGFC, PDGFRA, PDGFRB, PDGFRL, PDLIM3, PDLIM4, PDLIM7, PDPN, PDXDC1, PEA15, PECAM1, PFN2, PGA3, PGA5, PGAM1, PGC, PGK1, PHACTR1, PHF21A, PIEZO2, PIGR, PIK3C2G, PIK3R3, PILRA, PILRB, PITPNM1, PKIA, PKP1, PLA2G2F, PLAAT4, PLAC9, PLAT, PLEC, PLEKHA5, PLEKHA7, PLEKHO1, PLIN2, PLK2, PLK3, PLLP, PLOD1, PLOD2, PLPP4, PLS3, PLSCR3, PLSCR4, PLTP, PLXDC2, PLXNA2, PLXNA4, PLXND1, PMAIP1, PMP22, PNCK, PNMA2, PODN, PODNL1, PODXL2, POLR2A, POMZP3, PON3, POU3F1, PPFIBP2, PPIP5K1, PPP1R18, PPP6R2, PRAF2, PRG4, PRICKLE2, PRNP, PROCR, PROS1, PRR9, PRRG4, PRRX1, PRSS23, PRUNE2, PSAP, PSCA, PTCH2, PTGDS, PTGER3, PTGES, PTGIS, PTGR1, PTGS1, PTGS2, PTN, PTPN13, PTPRC, PTPRK, PTPRN, PTX3, PXDN, PXK, PYGL, RAB17, RAB27B, RAB31, RAB32, RAB34, RAB3IP, RAD9A, RAET1L, RAI14, RALGPS1, RARRES1, RARRES2, RASD1, RASEF, RASL11A, RASSF6, RASSF7, RASSF8, RBFOX1, RBMS1, RBMS3, RBP1, RBP2, RBPMS, RCAN3, RCN3, RECK, RECQL5, RELCH, REP15, RERG, RGCC, RGL3, RGN, RGS10, RHEB, RHOBTB3, RHPN2, RIPK4, RND3, RNF130, RNF223, RNF24, RNLS, ROBO3, RRM2B, RSPO3, RUNX1T1, S100A13, S100A2, S100A4, S100A9, S100P, SACK1E, SACK1H, SBSN, SCT, SDC2, SDR42E2, SELENBP1, SELENOM, SEMA3D, SERPINA1, SERPINB2, SERPINE1, SERPINE2, SERPINF1, SERPING1, SERPINH1, SFI1, SFN, SFRP1, SFRP2, SFRP4, SFXN3, SGCD, SGCE, SGSM3, SH2D3A, SH3BP5, SH3GLB2, SHC1, SHROOM3, SIGLEC7, SIGLEC9, SIPA1L3, SIRT7, SKAP2, SLAMF9, SLC12A8, SLC16A3, SLC16A7, SLC17A9, SLC2A1, SLC2A3, SLC2A5, SLC37A1, SLC39A1, SLC39A5, SLC39A8, SLC41A2, SLC43A3, SLC45A4, SLC4A4, SLC5A5, SLC67A1, SLC6A8, SLC8A1, SLC9A1, SLCO3A1, SLIT2, SLIT3, SLPI, SMARCD3, SMIM10, SMIM24, SMIM3, SMOC2, SMPD3, SNAI2, SNRPN, SNX10, SOD2, SOD3, SORD, SPARC, SPARCL1, SPART, SPDYC, SPHK1, SPI1, SPOCD1, SPOCK1, SPON2, SPP1, SPPL2B, SPRR1A, SPRR1B, SPRR2A, SPRR2F, SPRR3, SPRY1, SRGAP2B, SRGAP2C, SRGN, SRPX, SRPX2, SSBP2, SSC5D, SSPN, ST3GAL1, ST3GAL4, ST6GALNAC1, ST6GALNAC6, STAB1, STARD10, STC1, STC2, STING1, STON1, SULF1, SULF2, SULT1C2, SULT1E1, SVEP1, SYCE1L, SYDE1, SYNE1, SYNE4, SYNGR1, SYNPO, SYT8, SYTL1, SYTL2, TAF4B, TAGLN, TAX1BP3, TBC1D1, TBXAS1, TCEAL2, TCEAL7, TCF4, TCTA, TENM3, TEX30, TFEC, TFF1, TFF2, TFPI, TFPI2, TGFB1I1, TGFBI, TGM1, THBD, THBS1, THBS2, THY1, TIMP1, TIMP2, TK1, TLCD4, TLN2, TLR2, TM4SF1, TM4SF5, TM7SF2, TMC4, TMC5, TMEM107, TMEM132A, TMEM176A, TMEM176B, TMEM184A, TMEM200A, TMEM35B, TMEM43, TMEM45A, TMEM47, TMEM63A, TMEM91, TMPRSS3, TNF, TNFAIP6, TNFRSF10B, TNFRSF10D, TNFRSF1B, TNFSF13B, TNNT1, TNS1, TNXB, TPBG, TPM1, TPM2, TPRG1, TPSG1, TRAK1, TREM1, TREM2, TRIM29, TRIM54, TRO, TRPS1, TSHZ2, TSHZ3, TSPAN4, TTR, TUBA1A, TUBB6, TUSC3, TWIST2, TXNIP, TYROBP, UBAC2, UBE2E2, UCHL1, UGDH, UGT2A3, UPK3B, UQCRFS1, USH1C, VAMP5, VARS1, VAT1, VCAM1, VCAN, VGLL3, VILL, VIM, VIPR1, VKORC1, VMO1, VPS13A, VSIG1, VSIG2, WASF1, WDR41, WDR74, WDR86, WFDC3, WNT5A, WT1, WWTR1, ZEB2, ZFHX4, ZMAT3, ZNF296, ZNF385A, ZNF503, ZNF552

Column: 18_2024_5484_MOESM5_ESM.xlsx-fibrolast_cell-Unnamed_0
Genes (783): A2M, ABCA1, ABCA6, ABCA8, ABCC4, ACSL4, ACTG2, ADAM12, ADAM23, ADAM28, ADAMTS13, ADAMTS14, ADAMTS16, ADAMTS8, ADAMTSL1, ADAMTSL2, ADAMTSL3, ADARB1, ADGRD1, ADGRL3, ADH1B, ADRB3, AFAP1L2, AFF3, AGR2, AGT, AHCTF1, AHNAK2, AK1, AK4, ALAS1, ALDH1A2, ALDH2, ALKAL2, ALS2CL, AMPH, ANGPT1, ANKRD35, ANPEP, ANXA2, ANXA3, ANXA8, ANXA8L1, APLN, APOD, APOL4, APOL6, AQP1, ARHGAP28, ARHGAP6, ARL4C, ARRDC2, ASPHD1, ASS1, BAIAP3, BARX1, BATF, BCAT1, BCHE, BGN, BHLHE41, BICDL2, BIRC3, BLNK, BMP2, BMP4, BMP5, BMPR1A, BNIP3, BTG2, C12orf75, C16orf89, C1QA, C1QTNF1, C1QTNF2, C3, C5orf46, CA12, CA9, CACFD1, CACHD1, CADM1, CADM3, CALB2, CAMK4, CAPG, CCDC184, CCDC3, CCDC68, CCDC80, CCL11, CCL2, CCL8, CCN2, CCN4, CCNL1, CD200, CD68, CD7, CD79A, CDH2, CDON, CENPW, CFAP68, CFAP96, CFB, CFI, CHI3L1, CHI3L2, CHL1, CHPF, CHRD, CHST2, CIBAR1, CKAP4, CLDN1, CLDN23, CLIC3, CLK4, CLMP, CLSTN2, CLU, CNTFR, COCH, COL13A1, COL15A1, COL1A1, COL4A5, COL4A6, COL8A1, COL9A1, COLEC11, CPA4, CPE, CPED1, CPM, CPNE8, CPXM1, CPZ, CRABP2, CRISPLD2, CRY1, CRYBG3, CSRNP1, CST1, CTDSPL, CTHRC1, CTSC, CTSK, CXADR, CXCL1, CXCL10, CXCL12, CXCL14, CXCL8, CXCL9, CYGB, CYP1B1, CYP4F12, CYP4V2, CYS1, DAAM2, DAB2IP, DACH1, DACH2, DDHD1, DDIT4, DEFB1, DENND2A, DENND2B, DES, DHRS3, DIO2, DIPK2A, DKK3, DLL1, DMKN, DNAJB1, DOK5, DPT, DPYSL3, DSC2, DSC3, DSG2, DTX4, DUSP1, DUSP5, E2F6, EBF2, ECHDC2, EDIL3, EDNRB, EFCC1, EFEMP1, EFHD1, EGFL6, EGFL7, EGLN3, EGR1, EGR2, EIF4EBP1, ELP1, EMID1, EML1, EMP1, EMP2, ENHO, ENO1, ENO2, ENPP2, ENPP6, EPB41L2, EPHA7, EPS8L2, ERAP2, ERO1A, ETS2, ETV7, EVA1A, EXT1, F2RL1, F2RL2, F3, FAM131A, FAM171B, FAM20A, FAM24B, FAM89A, FAP, FAT4, FBH1, FBLN2, FBLN5, FBN2, FGD4, FGD5, FGFR4, FHL1, FHL2, FHOD3, FIGN, FILIP1, FLNC, FLT3LG, FMO3, FN1, FNDC1, FOS, FOSB, FOXF1, FOXF2, FOXL1, FRMD6, FRZB, FSCN1, FXYD5, FXYD6, GABRA2, GADD45B, GADD45G, GAPDH, GAREM1, GAS1, GATA6, GATB, GATM, GBP1, GBP4, GBP5, GCLC, GCLM, GEM, GFRA1, GJB2, GKN1, GLA, GLCCI1, GLIS1, GLP2R, GLUL, GNA13, GNAI1, GNAL, GNAO1, GPC3, GPC4, GPNMB, GPR143, GPR63, GPX3, GPX8, GREM1, GRIA4, GRK5, GSTM5, GTPBP1, GULP1, HAAO, HACD4, HAMP, HAPLN1, HAPSTR1, HAS2, HGF, HILPDA, HIPK2, HMGCLL1, HOMER1, HOXA10, HOXA2, HOXB3, HOXC6, HOXC9, HP, HRH1, HS3ST3B1, HS6ST1, HSD17B2, HSPA1A, HSPA1B, HSPA6, HSPB2, HSPB7, HTR2B, ICAM1, IDO1, IER2, IER3, IFITM1, IGDCC4, IGF1, IGFBP2, IGFBP6, IGFL2, IGLL5, IKBKB, IKZF5, IL15, IL15RA, IL18, IL1RAP, IL33, IL33R, IL34, IL6R, INSC, IQGAP2, IRAG1, IRF1, IRF8, IRS1, ISL1, ITGA4, ITPR1, JAK2, JCAD, JCHAIN, JSRP1, JUN, JUNB, KAZN, KCNK17, KCNS3, KCTD9, KDELR3, KDM6B, KIAA0040, KIAA1755, KIF26B, KITLG, KLF10, KLF4, KLHL5, KREMEN1, KRT19, KRT7, KRT8, KSR1, LAMA2, LAMA4, LAP3, LASP1NB, LCP2, LDHA, LDLRAD4, LEF1, LIMCH1, LIPF, LITAF, LMCD1, LOC102723407, LOX, LPL, LRIG1, LRP4, LRRC15, LRRC17, LRRC61, LRRN4CL, LSAMP, LSP1, LTBP2, LTBP4, LTC4S, LURAP1L, LXN, LY6H, MAFB, MAFF, MAMDC2, MAN1C1, MAOB, MAP9, MARCO, MBOAT1, MBOAT2, MCHR1, MCL1, MCTP1, MCTP2, MCUB, MDFI, MDK, MEDAG, MEIS2, MELTF, MEST, METTL26, MFAP2, MFAP4, MFAP5, MGARP, MGLL, MGP, MGST1, MIF, MMP1, MMP11, MMP23B, MOB3B, MSLN, MT-ATP8, MT1E, MT1F, MT2A, MT3, MTCP1, MTSS2, MUC5AC, MUC6, MUCL3, MUSK, MYC, MYH10, MYRF, MZB1, MZT2A, NBPF3, NCAM1, NDST4, NEDD9, NEGR1, NELL1, NFASC, NFATC2, NFKBIA, NGFR, NID1, NLGN1, NLGN4X, NLRC5, NMB, NME1, NMNAT3, NPDC1, NQO1, NR4A1, NR4A3, NREP, NSG1, NT5E, NTF3, NTN4, NUAK2, NXF1, NXPH4, OBSCN, OCIAD2, OGN, OLR1, OSR1, OSTC, OTULINL, OXER1, P2RY14, P2RY6, P4HA1, P4HB, PAG1, PAICS, PAPPA2, PCDH17, PCDH18, PCOLCE2, PCSK6, PDE10A, PDE1C, PDE3B, PDE5A, PDE7B, PDGFD, PDGFRA, PDGFRL, PDIA2, PDK4, PDLIM1, PDZD2, PDZK1IP1, PDZRN3, PER1, PER2, PER3, PF4V1, PGA3, PGAP4, PGC, PGK1, PHGDH, PHLDA1, PHTF1, PID1, PIK3R3, PITX1, PKNOX2, PLA2G2A, PLAT, PLBD1, PLEKHA5, PLEKHA6, PLEKHG1, PLEKHH2, PLIN2, PLK2, PLOD2, PLPP1, PLPP3, PLPP4, PLXDC1, PNPLA4, PODN, PON3, POSTN, POU2AF1, PPP1R10, PPP1R13L, PPP1R14B, PPP1R15A, PPP1R15B, PRCD, PRDM1, PREX2, PRG4, PRKAR2B, PRKG1, PROM1, PRR16, PRRT1, PRRX1, PRSS12, PRSS2, PRX, PSAT1, PSEN2, PTCH1, PTGDR2, PTGER2, PTGER3, PTGER4, PTGIS, PTGS2, PTN, PTPRE, PTPRF, PTPRG, PTPRK, PTPRN, PTPRT, PYCR1, RAC2, RAC3, RAI2, RARRES1, RASGRP2, RASL11A, RBP1, RCSD1, RDH10, RECK, RELB, RFLNA, RFLNB, RGS16, RGS17, RGS2, RGS5, RGS9, RHOBTB1, RIPOR3, RMC1, RMND5A, RND3, RNF138, ROBO3, RORB, RPH3AL, RPL17, RPL36A, RPS10, RPS17, RPS2, RPS6KA2, RXRG, RYBP, S100A10, S100A16, S100A2, S100P, SALL1, SAMHD1, SART3, SATB1, SBSN, SCARA5, SCG2, SCLT1, SCN4B, SCPEP1, SCT, SCUBE1, SCUBE2, SDC1, SDK1, SDK2, SEC14L2, SEMA3C, SEMA4A, SEMA4D, SERPINB2, SERPINE1, SERPINE2, SESTD1, SETD9, SEZ6L2, SFRP2, SFRP4, SGCA, SGCD, SGCE, SGIP1, SH2D4A, SH3BP5, SH3RF3, SHANK2, SHMT2, SIRT1, SLC12A8, SLC16A1, SLC16A3, SLC25A25, SLC25A44, SLC2A1, SLC38A5, SLC39A14, SLC8A1, SLC9A9, SLIT3, SLITRK6, SLPI, SMPDL3A, SMYD4, SNCG, SNTB1, SNX10, SOCS3, SOD3, SOX6, SPAG4, SPARC, SPATA6L, SPEG, SPOCD1, SPOCK1, SPP1, SPRY4, SSRP1, STAT1, STC2, STEAP1, STMN2, STXBP2, SULT1A1, SYNM, SYNPO, TBX3, TCEA3, TCEAL2, TCEAL7, TCF21, TCIM, TEAD3, TENM3, TEX11, TFF1, TFF2, TFPI, TGFB2, TGFB3, TGFBI, TGM2, THBD, THBS2, TIMP1, TIPARP, TMEM100, TMEM150C, TMEM176A, TMEM176B, TMEM204, TMEM45A, TMEM91, TMTC1, TNFAIP2, TNFRSF10D, TNFRSF11B, TNFRSF19, TNFSF10, TNFSF15, TNNT1, TNS3, TOX, TOX2, TPD52L1, TREM1, TRERF1, TRIB1, TRPA1, TRPC4, TRPV2, TSC22D1, TSC22D3, TSLP, TSPAN11, TSPAN12, TSPAN33, TSPO, TSTD1, TTBK2, UBASH3B, UBD, UCHL1, UNC5C, UPK3B, USPL1, VAMP8, VGLL3, VIPR2, VSTM2A, VTN, VWA5A, WARS1, WASHC1, WFDC3, WFS1, WLS, WNT5B, WT1, ZBTB16, ZC3H7B, ZC3HAV1, ZDHHC14, ZFP36, ZNF395, ZNF804A

Column: 18_2024_5484_MOESM5_ESM.xlsx-monocyte_cell-Unnamed_0
Genes (618): AASDH, ABHD17C, ABLIM1, ACADS, ACKR3, ACRBP, ACTA2, ADAM19, ADAM28, ADAP2, ADGRE3, ADGRG3, ADGRG5, ADNP2, ADORA2A, ADSS1, AFMID, AGR2, AJM1, AK4, AKR1B10, ALDOC, ALOX5, ALPL, ANAPC10, ANG, ANGPTL4, ANPEP, APBB1IP, APMAP, APOA2, APOBEC3A, APOBEC3B, APOC1, APOE, AQP9, ARG2, ARHGAP18, ARHGAP24, ARHGAP6, ARID3B, ARL3, ARL4D, ARL5A, ARMC2, ATF5, ATG2A, ATP13A3, ATP2A3, B3GALNT1, B4GAT1, BATF, BCKDHA, BDH2, BGN, BHLHE41, BICDL2, BIK, BKGD, BLNK, BNIP3, C17orf107, C19orf33, C1QC, C2, C3, CABP1, CALHM2, CALML4, CAPN8, CATSPER1, CCDC80, CCL28, CCL3L1, CCL4L2, CCL8, CCR1, CD14, CD151, CD163, CD163L1, CD180, CD200R1, CD209, CD24, CD274, CD28, CD300A, CD300E, CD40, CD44, CD79A, CD84, CDA, CDC42EP2, CDC42EP3, CEMIP, CERCAM, CETN3, CFD, CFI, CH25H, CHI3L2, CHID1, CHRFAM7A, CHST2, CHST7, CLDN18, CLEC4D, CLIP4, CLN5, CMTM2, CMTM3, COL1A1, COL1A2, COL27A1, COL3A1, COLEC12, CP, CPE, CPT2, CR1, CRABP2, CRADD, CRYBB1, CRYZ, CRYZL1, CTDP1, CTSF, CX3CR1, CXADR, CXCL1, CXCL17, CXCL9, CXCR1, CXCR2, CXXC5, CYBRD1, CYP19A1, CYP27A1, CYP7B1, CYSTM1, DARS1, DCHS1, DCN, DCUN1D3, DDAH2, DDX3Y, DDX41, DDX60L, DEGS1, DGAT2, DGKG, DHRS3, DLEU7, DNAH11, DNAJB4, DNASE1L3, DPCD, DPEP2, DSC2, DST, DTNA, DTWD2, DUSP4, DYNLT5, ECE1, ECM1, EDNRB, EFEMP1, EFEMP2, EFHC1, EFNA4, EGFL7, EGLN3, EGR1, EHD1, EIF1AY, EIF4EBP1, EIF4EBP3, ELF3, ENG, ENO2, ENPP4, EPS8, ERAP2, ERO1A, F13A1, F3, FABP1, FAM110B, FAM114A1, FAM13A, FAM162A, FAM20A, FAM20C, FAM216A, FAM3A, FAXDC2, FBP1, FBXL4, FCER2, FCGBP, FCGR1A, FCGR2B, FCGR3A, FCMR, FCRL5, FCRLA, FFAR2, FFAR4, FGF11, FHAD1, FHIT, FN1, FN3KRP, FOLR2, FOLR3, FOS, FPR2, FRMD4B, FUCA1, GAL3ST4, GATM, GBE1, GBP1, GBP4, GBP5, GCLC, GCNT1, GEM, GGACT, GHDC, GJB2, GKN1, GKN2, GPI, GPNMB, GPR146, GPR34, GPX3, GRAMD1A, GSDME, GSTA1, GTPBP1, GZMB, H2AC18, H2AC25, HADH, HAMP, HAPLN3, HBB, HECTD2, HELZ2, HIC1, HK2, HLA-G, HOXB2, HOXB6, HPGDS, HPSE, HS2ST1, HSD17B11, HSF4, HSPA2, ICAM3, IDH1, IDO1, IFI30, IFITM1, IGFBP6, IGLON5, IGSF6, IKZF3, IL1RN, IL23A, IL2RB, IL32, IL3RA, IL4I1, IL4R, IL6, IMMP2L, INHBA, INPP5A, INSIG2, IRAK2, ISG15, ISG20, ITGAX, ITGB5, ITGB8, ITLN1, ITM2C, ITSN1, IVNS1ABP, JCHAIN, JKAMP, JUN, KLHL21, KRT18, KRT19, KRT8, LAG3, LAMB3, LCK, LCN2, LDHA, LDLR, LGALS4, LIMD1, LIMK2, LIPF, LMBRD1, LMNB1, LOC102723407, LOC102724023, LOX, LPAR5, LPAR6, LPO, LRRC25, LSMEM1, LTA4H, LTB, LTC4S, LY9, LYL1, LYPD2, LYVE1, MAFG, MAGED2, MAMLD1, MAP1LC3B2, MARCO, MCEMP1, MCTP2, MEFV, MELTF, MFAP2, MFSD2A, MGP, MIF, MILR1, MINDY2, MINPP1, MIS18BP1, MLF1, MLKL, MLLT3, MLXIPL, MMP1, MMP12, MMP2, MMP25, MMP9, MNS1, MPC2, MPEG1, MRO, MRPL17, MS4A1, MS4A4A, MSC, MSR1, MT-ATP8, MT3, MTARC1, MTSS1, MUC5AC, MUC6, MUCL3, MXI1, MYH14, MYO7A, MZB1, NAMPT, NCKIPSD, NCR3LG1, NDRG3, NEURL3, NHLRC3, NMB, NMRK2, NNMT, NOL3, NPC2, NPL, NRARP, NREP, NUPR1, OAS1, OASL, ODAD3, OLFML2B, OPTN, OSM, OXCT1, P2RY11, P4HA1, P4HA2, PADI4, PAICS, PAX8, PCOLCE, PCOLCE2, PCSK1N, PCYOX1, PDE4B, PDE4D, PDPR, PEX14, PFKFB4, PGA3, PGC, PGK1, PHLDA2, PI3, PID1, PIGR, PITPNA, PLA2G15, PLA2G7, PLAUR, PLB1, PLD1, PLEK, PLIN2, PLK2, PLOD1, PLOD2, PLPP3, PLTP, PMFBP1, PNCK, POLI, POU2AF1, PPIF, PPP1R13L, PPP1R16B, PRDM8, PROK2, PROS1, PRR5, PRR7, PSCA, PSME2, PTGS1, PTGS2, PTPRCAP, PTPRO, PYHIN1, RAB30, RAB3IP, RAC2, RAI14, RARRES2, RASSF4, RBM43, RBP4, RCAN1, RCBTB2, RCN3, RDH11, RETN, RGL4, RGPD2, RGS5, RHOB, RHOBTB3, RHOC, RHOH, RIPOR2, RNASE4, RNASET2, RNF187, RNF19B, RPS4Y1, RRM2B, RTL8B, S100A12, S100A8, S100B, S100P, S1PR1, SAMD4B, SCARF1, SCD, SCIN, SEMA3C, SEMA4B, SERPINB2, SERPINB9, SERPINE1, SERPINE2, SERPINH1, SESN1, SFN, SFXN1, SH2D2A, SH3PXD2B, SIGLEC11, SIGLEC12, SIGLEC7, SIK3, SIRPB1, SLAMF1, SLAMF7, SLAMF9, SLC12A8, SLC16A3, SLC1A3, SLC25A19, SLC25A37, SLC29A1, SLC2A1, SLC2A5, SLC35A1, SLC40A1, SLC46A2, SLC6A8, SLC7A1, SLC7A11, SLC9A9, SOCS6, SORD, SPAG4, SPARC, SPINK1, SPINK2, SPOCK2, SPP1, SPSB1, SRF, SSPN, STAT1, STAT4, STC1, STC2, STEAP3, STEAP4, STING1, STK26, SYNE2, SYT17, TAGLN, TCHH, TENT5C, TESC, TFF1, TFF2, TFPI, THBS2, THBS3, TIGIT, TIMD4, TLR5, TLR7, TM4SF1, TM6SF1, TMEM109, TMEM37, TMEM45A, TMEM51, TMEM70, TMEM86A, TMEM91, TMIGD3, TNFAIP6, TNFRSF17, TNFRSF18, TNFRSF4, TNFRSF9, TNFSF13, TNFSF14, TNFSF15, TNFSF18, TNIP3, TNS1, TRAF1, TRAF4, TREM2, TRIM25, TRIM34, TSPAN1, TSPAN13, TSPAN4, TSPAN8, TTLL4, TUBB3, TUBGCP2, TXNIP, UACA, UBD, UBTD2, UGCG, UQCRHL, UTY, VGLL4, VMO1, VPREB3, VPS37B, VSIG2, VSIG4, VSTM1, WARS1, WDR54, WDR86, XRCC1, ZC2HC1A, ZC3H12C, ZFY, ZGLP1, ZHX2, ZMYND8, ZNF226, ZNF395, ZNF697
